Paper: PMC12370200
Source: Rummagene, which extracts columns of genes from supplementary tables. Genes are given as human symbols even where the study used another organism, and not in the table's order.

Column: pone.0323740.s001.docx-0-Gene_Symbol
Genes (21): FOXC1 FOXF2 FOXL1 FOXF1 FOXA2 FOXA3 FOXI2 FOXP2 FOXL2 FOXG1 FOXO1 FOXH1 FOXO4 FOXA1 FOXD3 FOXD1 FOXM1 FOXI1 FOXO3 FOXP3 FOXP1
